Paper: PMC3962342
Gene lists read by software from the paper's tables and supplementary files (Rummagene). Names were converted to human gene symbols, whatever the organism studied; row order is not kept.

Column: pone.0090761.s002.xlsx-preamp_primers-Unnamed_1
Caption: µl reaction for 20 cycles in the presence of a preamplification primer cocktail mix (**Table S1**)  The preamplification primer sequences for the new MUT-MAP content: oncogenes PIK3CA , HRAS , FGFR3 , FLT3 , KIT and MET . (XLSX)  Click here for additional data file
Genes (6): FGFR3, FLT3, HRAS, KIT, MET, PIK3CA
